Source: Rummagene, which extracts columns of genes from supplementary tables. Genes are given as human symbols even where the study used another organism, and not in the table's order.

Genes (9): BICC1 CEMIP EFNA5 EPHA7 FN1 GPC5 SLC4A4 SULF1 TSC22D1
Column: 41467_2025_60653_MOESM1_ESM.pdf-8-Cancer_cells

Genes (24): BCL11B CD2 CD247 CD3D CD3E CD3G CD69 CD7 CD96 CLEC2D CXCR4 ETS1 GZMA GZMH GZMK IKZF1 IL7R ITK KLRK1 LCK NCOR2 NKG7 PRKCQ RUNX3
Column: 41467_2025_60653_MOESM1_ESM.pdf-8-NK_T_cells

Genes (12): CSF3R CTSS FCN1 FGR HCK ITGAX LYZ NCF2 PSTPIP2 S100A8 S100A9 SPI1
Column: 41467_2025_60653_MOESM1_ESM.pdf-8-Neutrophils

Genes (16): APBB1IP C1QA CD14 CD163 CD83 CD86 CSF1R FCGR2A HLA-DRA HLA-DRB1 LYVE1 MAFB MRC1 MSR1 TLR2 VSIG4
Column: 41467_2025_60653_MOESM1_ESM.pdf-8-Macrophage

Genes (17): BACH2 BANK1 BCL11A BLK BTG1 CD22 CD37 CD79A EBF1 FCMR FCRL1 IKZF3 LYN MS4A1 PAX5 POU2F2 SP110
Column: 41467_2025_60653_MOESM1_ESM.pdf-8-B_cells

Genes (11): ACTA2 CALD1 CD36 COL1A2 EDIL3 FBLN1 FBN1 LAMA2 SPARCL1 TAGLN ZEB1
Column: 41467_2025_60653_MOESM1_ESM.pdf-8-Fibroblasts

Genes (15): ANGPT2 COL4A1 EGFL7 EMCN EPAS1 ERG FLT1 HSPG2 KDR NOSTRIN PECAM1 PLVAP SPARCL1 VEGFC VWF
Column: 41467_2025_60653_MOESM1_ESM.pdf-8-Endothelial_cells

Genes (11): CD109 CTSB CTSD GPNMB HMOX1 ITGAX LGMN MSR1 NRP1 SLC11A1 SPP1
Column: 41467_2025_60653_MOESM1_ESM.pdf-8-Dendritic_cells

Genes (11): ALOX5 CD69 CPA3 HDC HPGDS IL33R KIT MS4A2 RGS13 TPSAB1 TPSB2
Column: 41467_2025_60653_MOESM1_ESM.pdf-8-Mast_cells

Genes (10): ARID1A EBF3 EP300 IRF2 LTB MDC1 NF2 ROBO1 ROBO2 RUNX3
Column: 41467_2025_60653_MOESM1_ESM.pdf-10-Gene; 41467_2025_60653_MOESM3_ESM.pdf-0-Unnamed_0

Genes (16): CD14 CD1C CD4 CD6 CD74 CSF1 HLA-DPA1 HLA-DPB1 HLA-DQA1 HLA-DRA HLA-DRB1 HLA-DRB5 LILRA1 LILRA2 LYVE1 TLR8
Column: 41467_2025_60653_MOESM1_ESM.pdf-11-MG1_Immune

Genes (5): ESM1 SEMA5A SERPINE1 VEGFA VEGFC
Column: 41467_2025_60653_MOESM1_ESM.pdf-11-MG2_NF2_wt

Genes (12): ACAD9 ACADS ACAT1 ACO1 ACOX2 ACOX3 CPT2 CYC1 DECR1 DLD MDH1 MDH2
Column: 41467_2025_60653_MOESM1_ESM.pdf-11-MG3_Hypermetabolism

Genes (17): BRCA1 CCND1 CDC20 CDK1 CDK4 CDKN2A CHEK1 E2F8 FOXM1 MCM2 MCM4 MCM6 MKI67 MYC TET1 TOP2A TP53
Column: 41467_2025_60653_MOESM1_ESM.pdf-11-MG4_Proliferative

Genes (6): EBF3 EP300 IRF2 LTB MDC1 NF2
Column: 41467_2025_60653_MOESM3_ESM.pdf-3-ROBO1

Paper: PMC12217859
